Paper: PMC7539152
Source: Rummagene, which extracts columns of genes from supplementary tables. Genes are given as human symbols even where the study used another organism, and not in the table's order.

Column: 41598_2020_72927_MOESM2_ESM.xlsx-Sheet1-Unnamed_2
Caption: (55.67%), followed by stop-gained (18.04%), frameshift (14.95%), splice-donor (8.76%) and in-frame deletions (2.58%) (Table **S2**)  Supplementary Information 2
Genes (15): APC, BRAF, CDH1, CTNNB1, FBXW7, GNAQ, KIT, MET, MSH6, NRAS, PDGFRA, PIK3CA, PTEN, STK11, TP53
